Paper: PMC10859445
Gene lists read by software from the paper's tables and supplementary files (Rummagene). Names were converted to human gene symbols, whatever the organism studied; row order is not kept.

Column: DataSheet1.PDF-0-DEGs
Genes (12): MAOA WIF1 FGFR2 PDZD2 HLF CDHR1 RNASE4 PLLP EPB41L4B CHP2 EXPH5 PHYHIP

Column: DataSheet1.PDF-1-TGFBR3
Genes (41): CLEC3B SCNN1B MYLK FGFR3 ASS1 CCL27 PLAGL1 DLG5 MYH11 PARD3 FBXW7 NFIB TACC2 C1orf116 TLCD3A AFF1 LMOD1 ANK3 ALDH3A2 ARPC1B RORA RAPGEFL1 EGFR COL17A1 EFS SCGB1D2 SCEL CNN1 OSR2 C14orf132 PRAME NDRG2 SCGB2A2 WNT4 KRT19 ADH1B ZBTB16 SOWAHC POU2F3 CXADR GATA3

Column: DataSheet1.PDF-2-COBL
Genes (41): ZNF395 ANO1 KLF5 CTSB DES PPP1R13L RXRA GAS6 FBLN1 IL11RA SDC4 PGAP6 CFD FBXO16 FHL1 NUAK1 OLFML2A FAT2 PALMD PLEKHA1 CD207 DNM1 KRT7 KRT15 AACS NOTCH3 ACSL1 LRRC59 SLC20A1 BBOX1 PAMR1 JAG2 EPHB6 ID4 INSR PIP NTRK2 LRIG1 MARCKSL1 ACTG2 DUSP4

Column: DataSheet1.PDF-3-ELN
Genes (42): EN1 UPP1 IL37 POU3F1 ADIRF SH3GLB2 IFI16 ERBB2 CA12 PTPRF PHACTR1 FADS2 STARD5 ECHDC2 INAVA KRT31 DEGS1 CTNNBIP1 IRF6 TPM2 TPPP3 KPLCE VAV3 ZSCAN18 UBE2S PAK6 ACOT7 CFH EVPL COTL1 ACSBG1 CHCHD3 FKBP11 FERMT1 FCER1A FCGBP DSC3 DAAM1 CYP4B1 ALOX15B PLOD3 DHCR24

Column: DataSheet1.PDF-4-NET1
Genes (41): GSTA4 TP63 HMGCS1 EIF4EBP1 GJB5 SNX10 BCL11B SPINT1 AHNAK HSD11B1 ITM2A KLK11 ABLIM1 PRSS8 TUFT1 CEBPA AOPEP AKR1C3 EMP2 MYL9 AHNAK2 TMEM47 CTSL AKR1C2 SPP1 BCL6 PPL CHRDL1 KRT23 DSC1 SMAD1 AZGP1 CTSZ H2AZ1 C1QB ANXA8 AKR1C1 TYMS WARS1 GATM ETS2

Column: DataSheet1.PDF-5-DEFB1
Genes (42): ZNF750 COX7A1 GDF15 ALDH3A1 SERPINE2 TIMP1 IFI30 KLF4 PTTG1 AUTS2 MMP7 CHST11 GAS1 SH3YL1 DKK3 PTGS1 SLC25A32 TRIB2 UBE2C FBLN2 IMPA2 TM7SF2 KPNA2 LEF1 LGALS7 TAGLN PDGFRL SPINT2 CRIP1 MSMO1 TIGAR RGS1 BMP2 SORBS2 LGALS3BP MFAP4 PTPRK ITGB4 HOPX S100A1 PKP1 SH2B3

Column: DataSheet1.PDF-6-DPT
Genes (41): CCL14 JAG1 TACSTD2 TNFRSF21 TPX2 HLA-DQB2 FA2H IL1R2 GPR87 HEBP2 MAGEA6 EFEMP1 DBF4 CYB5A ALDH2 AQP1 GJB3 LPXN LAMA3 MAGEA3 CALU FABP7 PLAT STXBP1 DSG1 DUOX1 SDC1 HEY1 CYP26B1 CKMT1A TFAP2B PCLAF KRT2 FCGR2A TRIM29 TMT1A GAL CCNB1 GPC1 FXYD1 DHCR7

Column: DataSheet1.PDF-7-CDK2
Genes (39): MAP1B WIPI1 AQP3 EFNB2 MYOF EDNRB TNS1 TNC S100A14 SLC7A5 TGFBI NMU STAT1 SERPINB5 SLC45A2 CXCL14 ACKR1 NUSAP1 ID1 IL1RN RAB25 PHLDA2 LY6D ZWINT HCAR3 CITED1 DUSP6 TIAM1 MXRA5 ATP6V1C1 FADS1 MIA MMP9 HBB KRT1 RRM2 CKS2 PKP3 DSP

Column: DataSheet1.PDF-8-PERP
Genes (41): KRT14 S100B ALDH3B2 TOP2A FCMR LAD1 CCL5 CXCL9 PTN HBA1 CA2 AP1S2 DCN CLCA2 NRIP3 MTHFD2 CA6 TPSAB1 MAD1L1 GJA1 CXCL12 CST6 KRT5 DTL CD9 PLPP3 IFI6 IGFBP5 SFN CXCR4 FASN DSG3 KRT10 MAGEA12 CLIC3 PALLD LY6G6C RGS20 PLEKHB1 C1QA TPSB2

Column: DataSheet1.PDF-9-CCL18
Genes (35): KLK5 SOX9 CDH1 ISG20 PBK CXCL10 ADAMDEC1 CLU LCE2B TNFSF10 PLA1A TUBA4A GBP1 SPINK5 CALML3 BAALC BAMBI SPARCL1 TMEM45A SELL BST2 ABCA8 CDH19 GPR143 FRZB CSTA GPX3 TCN1 CALML5 CXCL13 EPHX3 LYPD3 SERPINA1 CRCT1 FLG
